Paper: PMC12788355
Source: Rummagene, which extracts columns of genes from supplementary tables. Genes are given as human symbols even where the study used another organism, and not in the table's order.

Column: sensors-26-00172.nxml-Table_2-Code
Genes (7): BAG6, C6orf47, CLIC1, GPANK1, MSH5, PRB3, WHR1
